Paper: PMC10091542
Gene lists read by software from the paper's tables and supplementary files (Rummagene). Names were converted to human gene symbols, whatever the organism studied; row order is not kept.

Column: 40104_2023_852_MOESM2_ESM.docx-0-Target_gene
Caption: described previously [9]. Total RNA from samples was isolated with EZgeneTM Tissue RNA kit (BN**2**)  Additional file 2: Table S2. Nucleotide sequences of specific primers
Genes (8): CPT2, TFAM, MT4, MT-ATP6, SOD1, GCG, NFE2L2, VDAC1
